Paper: PMC5326502
Source: Rummagene, which extracts columns of genes from supplementary tables. Genes are given as human symbols even where the study used another organism, and not in the table's order.

Column: 13059_2017_1165_MOESM3_ESM.xlsx-Table_S2-Unnamed_5
Genes (94): THAP1 PBX3 ZNF143 SP2 MEF2C BATF MXI1 BCLAF1 FOSL1 TCF12 NFIC NR2F2 ZEB1 MEF2A NFATC1 SP4 CEBPB USF1 SUPT20H ELK1 CTCF E2F6 MTA3 POU2F2 HNF4G SP1 RCOR1 TAF7 TRIM28 GTF2F1 BCL11A HNF4A SMARCB1 TAF1 TCF3 RAD21 MYBL2 ATF3 JUND USF2 EBF1 HDAC2 SMARCC1 BHLHE40 BCL3 EGR1 ELF1 FOXA1 IRF4 MAFK REST RFX5 FOXA2 PML CREB1 KAT2A CBX3 CHD1 ZBTB7A CEBPD MAZ JUN GATA3 NANOG FOXM1 GATA2 PAX5 STAT5A TEAD4 MAX CHD2 RUNX3 ETS1 MBD4 NRF1 GABPA SMC3 ZKSCAN1 POU5F1 PRDM1 CTCFL FOSL2 ZBTB33 SMARCC2 IRF3 TBP YY1 STAT3 SRF HCFC1 ATF2 SIX5 RXRA BRCA1

Column: 13059_2017_Article_1165.nxml--Gene_name
Caption: are more evenly distributed around the average of 0.5. We found that approximately 0.65% (MDA-MB-**1**)  Heterozygous SNPs identified as allele-specific and the correspondent cell lines and alleles in the FAIRE-seq data setDIRC3ITPR1CASC8STXBP4PTPN22EBF1DNAJC1FGFR2DDA1ANO8
Genes (8): DDA1 STXBP4 ITPR1 PTPN22 EBF1 DNAJC1 ANO8 FGFR2

Column: 13059_2017_1165_MOESM8_ESM.xlsx-Table_S7-Table_S7_Top_TF_motifs_more_likely_to_be_disrupted_by_ASB_variants_when_compared_to_non-ASB_variants
Genes (21): POU2F2 CREB1 MAFK CEBPB CEBPD REST MXI1 MTA3 FOSL2 ZBTB33 ZEB1 USF1 RAD21 MAZ EGR1 FOXA1 TAF1 RXRA YY1 FOXA2 CTCF
